Paper: PMC5648058
Gene lists read by software from the paper's tables and supplementary files (Rummagene). Names were converted to human gene symbols, whatever the organism studied; row order is not kept.

Column: v1.xml-Extended_Data_Table_2-Gene
Genes (21): ARID2 ATM BCL2L2 BLM BRAF CARD11 CDH1 EPHA3 FBXW7 FLT3 FOXL2 HGF JAK3 NUP93 PTPRD RAD52 RB1 RECQL4 SMARCB1 SNCAIP TBX3
